Paper: PMC11387788
Source: Rummagene, which extracts columns of genes from supplementary tables. Genes are given as human symbols even where the study used another organism, and not in the table's order.

Column: 41598_2024_72335_MOESM2_ESM.xlsx-4_no_sequence_retrieved-SystematicName
Genes (245): PABPC3, OR5K1, OR11G2, OR4D1, OR5AN1, TAS2R45, OR4K13, OR5H14, OR56A3, SMLR1, PTRHD1, OR2V2, CENPVL3, OR1I1, SHANK3, OR10G8, CDK14, ZNF319, OR4F6, FHL5, HTR1D, SCARA5, KLHL12, OR2G6, HOXC9, CAPN10, SMTNL1, CTXND2, SPATA2L, IFNE, OR1L6, OR5B12, TEAD4, OR6J1, TDRP, OR52K1, OR51G2, OR2AP1, OR6F1, IFNK, CST1, OR4C6, AIRIM, C9orf152, OR2A25, DDX27, FAM237A, POLR1E, OR52E4, ELOA2, OR2L5, C4orf46, OR51M1, OR1M1, OR8D1, OR10D3, OR51D1, CLEC18B, OR7E24, OR8H2, ZFP2, OR2AG2, ZNF280A, ADGRF5, OR8J3, CATSPERH, FZD8, OR4K14, GALNT1, OR6C2, OR6B1, NCOR2, OR2M4, PHF1, OR11H4, OR8U9, OOEP, LANCL2, MROH8, KCNE4, CACNG7, CST4, ATXN7L3B, OR7D4, OR10K1, OR13G1, QRSL1, OR6C6, ZXDA, OR6C75, OR4E2, OR56A4, TFF3, ASCL2, OR56A1, MCHR1, CCL4L1, OR51L1, OR9G1, WDR36, NLRP11, APOBEC3A_B, OR5H1, LCE1F, DOCK10, KLF11, OR6K3, FITM1, ZNF439, NRTN, OR51A7, PSMD8, SETX, NPFF, OR14J1, WNT2B, OR10A2, LRRC26, OR2A12, C3orf80, TUBA3D, OR10H3, CPXCR1, OR1D2, OR5T1, OR2A5, LAP3, NKRF, OR10G3, FN3KRP, DAND5, OR1S1, NTN5, OR5T2, OR52N1, LRCH3, PRRC2B, PWWP3B, OR52A5, PHB2, RYBP, OR2T11, OTUD1, TDO2, FOXO6, OR2AJ1, SARAF, TNFSF18, ENTREP1, EIF5AL1, OR8H1, RAB40B, IFRD2, DTX1, OR4S2, NUDT22, OR5B3, GRXCR2, OR5A2, KLHL2, ZNF180, TMEM207, OR4E1, C12orf71, NT5C3B, PRAMEF12, OR6A2, PRAMEF19, OR4K17, REXO2, RFLNB, ZG16B, OR5A1, OR2V1, OR52E5, GSTA2, GSTT1, LILRA3, OR10Z1, OR8B8, PPFIBP2, OR10K2, UCMA, AK1, OR1C1, MARVELD3, OR10H5, OR4F15, SCGB3A2, SLC52A3, OR1A1, MYL2, OR4D10, RUNDC1, NKX2-6, OR2J1, AGT, OR6C4, ANKRD22, OR2A14, KLHDC7A, OR14A16, NKX6-1, SAMD1, OR8D4, LRRD1, IRS1, MAP10, HOXB5, DCC, OR7D2, ZXDB, MSC, DUX1, OR6Y1, OR2M2, HTT, OR7A17, OR9A4, CCDC180, OR5M3, BBS4, POU4F3, ASCL4, OR11A1, MUC19, ATP5MC1, FEZF1, CLEC11A, ORAI1, OR4D9, OR7A10, ZSCAN5C, OR4N5, SLITRK5, SLC52A1, TUSC1, OR4D2, OR52A1, OR4K2, SCN3B, OR10A3, OR5B2, RBM15, OR52H1
